Paper: PMC9513134
Source: Rummagene, which extracts columns of genes from supplementary tables. Genes are given as human symbols even where the study used another organism, and not in the table's order.

Column: fimmu-13-995610.nxml--Symbol
Caption: Figure 3C . In addition, all DEMs sorted by P values are detailed in **Table 3**  Detailed information on the DEMsMT-CO3ATP6V0CMT-ND3RASSF2MT-ND2EIF5BMTRNR2L12MT-CO2MT-ND5NAMPTB2MZNF561JUNDMTRNR2L8CCDC117SCAPERLCMT1NOP58PTGS1GCC2RNF185SASH1AMD1PPIGCCNT1OPA1BAZ1AFBXO33CRYZMT-CO1H1-5KRCC1TMF1HLA-DPA1MBPGLRX5FKBP5APLNRZNF395INPP5KNPIPA1WBP2STK24NSD3RCAN3TASORARL6IP1TM9SF3MTRRGS18NDUFB2FADDNRBP1Human_newGene_343156PGAM1SMAP2LARP7JUNBDPYDZNF44MXD4PDHA1NCAPD2PPBPEIF4E2USP1DIP2BNOC3LKTN1ZMIZ2ATXN1MFHAS1HNRNPA1P48KLF9Human_newGene_258329RIT1PYHIN1RUFY1RAPGEF1H2AC21UBE2V1KLF11CHMP1BHINT2PEX26PLAAT4PRKCDWASPOM121ZZEF1SUCOZNF675ZBTB24GRAP2ABCF2PTBP3RPS10-NUDT3MAP1ACCDC115H2AXSND1PLEKHA4CUL1ARHGAP21MRPL37PITPNM1TANC2SNX15SPTBPIK3C3HSPA1ACD72
Genes (108): ABCF2, AMD1, APLNR, ARHGAP21, ARL6IP1, ATP6V0C, ATXN1, B2M, BAZ1A, CCDC117, CCNT1, CD72, CHMP1B, CRYZ, CUL1, DIP2B, DPYD, EIF4E2, EIF5B, FADD, FBXO33, FKBP5, GCC2, GLRX5, GRAP2, H1-5, H2AC21, H2AX, HINT2, HLA-DPA1, HNRNPA1L3, HSPA1A, INPP5K, JUNB, JUND, KLF11, KLF9, KRCC1, KTN1, LARP7, LCMT1, MAP1A, MBP, MFHAS1, MRPL37, MT-CO1, MT-CO2, MT-CO3, MT-ND2, MT-ND3, MT-ND5, MTR, MXD4, NAMPT, NCAPD2, NDUFB2, NOC3L, NOP58, NPIPA1, NRBP1, NSD3, OPA1, PDHA1, PEX26, PGAM1, PIK3C3, PITPNM1, PLAAT4, PLEKHA4, POM121, PPBP, PPIG, PRKCD, PTBP3, PTGS1, PYHIN1, RAPGEF1, RASSF2, RCAN3, RGS18, RIT1, RNF185, RPS10-NUDT3, RUFY1, SASH1, SCAPER, SMAP2, SND1, SNX15, SPTB, STK24, SUCO, TANC2, TASOR, TM9SF3, TMF1, UBE2V1, USP1, VMA22, WAS, WBP2, ZBTB24, ZMIZ2, ZNF395, ZNF44, ZNF561, ZNF675, ZZEF1

Column: fimmu-13-995610.nxml--Gene_ID
Genes (102): ABCF2, AMD1, APLNR, ARHGAP21, ARL6IP1, ATP6V0C, ATXN1, B2M, BAZ1A, CCDC117, CCNT1, CD72, CHMP1B, CRYZ, CUL1, DIP2B, DPYD, EIF4E2, EIF5B, FADD, FBXO33, FKBP5, GCC2, GLRX5, GRAP2, H1-5, H2AC21, H2AX, HINT2, HLA-DPA1, HNRNPA1L3, HSPA1A, INPP5K, JUNB, JUND, KLF11, KLF9, KRCC1, KTN1, LARP7, LCMT1, MAP1A, MBP, MFHAS1, MRPL37, MTR, MXD4, NAMPT, NCAPD2, NDUFB2, NOC3L, NOP58, NPIPA1, NRBP1, NSD3, OPA1, PDHA1, PEX26, PGAM1, PIK3C3, PITPNM1, PLAAT4, PLEKHA4, POM121, PPBP, PPIG, PRKCD, PTBP3, PTGS1, PYHIN1, RAPGEF1, RASSF2, RCAN3, RGS18, RIT1, RNF185, RPS10-NUDT3, RUFY1, SASH1, SCAPER, SMAP2, SND1, SNX15, SPTB, STK24, SUCO, TANC2, TASOR, TM9SF3, TMF1, UBE2V1, USP1, VMA22, WAS, WBP2, ZBTB24, ZMIZ2, ZNF395, ZNF44, ZNF561, ZNF675, ZZEF1

Column: Table_6.xlsx-G1_vs_G2_KEGG_pathway_enrich_li-geneID; Table_6.xlsx-G1_vs_G2_KEGG_pathway_enrich_li-Symbol
Caption: step of the reaction. In this study, KEGG pathway analysis ( Figure 6 and **Table S6**)  Click here for additional data file
Genes (26): AMD1, APLNR, ATP6V0C, CCNT1, CD72, DPYD, EIF4E2, H2AC21, HLA-DPA1, JUNB, JUND, MTR, NAMPT, NOP58, NSD3, PEX26, PGAM1, PIK3C3, PPBP, PRKCD, PTGS1, RAPGEF1, RPS10-NUDT3, SND1, USP1, WAS
